Gene lists read by software from the paper's tables and supplementary files (Rummagene). Names were converted to human gene symbols, whatever the organism studied; row order is not kept.

Genes (9): CD1A C3 CD4 C4A SLC25A5 F7 F8 SLC10A4 F3
Column: brainsci-14-00187.nxml-Table_2-Unnamed_0

Paper: PMC10887163
